Paper: PMC8323341 (part 1 of 2)
Source: Rummagene, which extracts columns of genes from supplementary tables. Genes are given as human symbols even where the study used another organism, and not in the table's order.

Column: Table_2.xlsx-Male_1_sperm_Sample_1-Gene_Name
Caption: Individual lists of proteins identified in each of the sperm samples analyzed in bottlenose dolphin (Tursiops truncatus)  Click here for additional data file
Genes (556): A4GALT, AAAS, ABCB1, ACAD9, ACADS, ACADSB, ACE, ACO2, ACOT7, ACR, ACRBP, ACSBG2, ACSF2, ACSL3, ACTL10, ACTL7A, ACTL7B, ACTL9, ACTRT2, ACTRT3, ADAM10, ADAM29, ADAM32, ADSS1, AIFM1, AK1, AK2, AK7, AK8, AKAP3, AKAP4, AKR1B1, ALB, ALDH2, ALDH4A1, ALDH6A1, ALDOC, ALMS1, ANXA5, APOO, APOOL, ARF3, ARHGDIA, ARL1, ARMC12, ARRDC5, ATL3, ATP1A1, ATP1B3, ATP2A2, ATP5F1A, ATP5F1B, ATP5F1C, ATP5MC1, ATP5MF, ATP5MG, ATP5MK, ATP5PB, ATP5PD, ATP5PO, ATP6V1A, ATP6V1B2, ATP7B, ATXN10, BAG5, BCAP29, BCKDHA, BCKDHB, BCS1L, BPIFA3, BRI3, BRI3BP, BSG, BTBD16, C4BPA, C6orf58, CAB39L, CABYR, CALM1, CALR, CAND1, CANX, CAPZA3, CAPZB, CBY2, CCDC127, CCDC40, CCDC42, CCDC90B, CCIN, CCT2, CCT3, CCT4, CCT5, CCT6A, CCT7, CCT8, CD47, CFAP119, CFAP141, CFAP161, CFAP20, CFAP206, CFAP43, CFAP52, CFAP54, CFAP57, CFAP58, CFAP61, CFAP65, CHDH, CIMAP1A, CISD1, CKLF, CLGN, CLTC, CLU, CNIH4, COPS4, COX4I1, COX5A, COX5B, COX6A1, COX6B1, COX6C, COX7A2, COX7A2L, COX7B2, COX7C, COXFA4, CPPED1, CPT1B, CPVL, CS, CSNK1A1, CSNK2A1, CSNK2B, CST11, CST3, CUL3, CUL5, CYB5B, CYC1, CYLC2, DAD1, DBT, DDB1, DDOST, DEFB130A, DEFB136, DERL1, DLAT, DLD, DLEC1, DLST, DMBT1, DNAH1, DNAH10, DNAH12, DNAH17, DNAH2, DNAH3, DNAH6, DNAH7, DNAH8, DNAH9, DNAI2, DNAI3, DNAJA2, DNAJA4, DNAJB13, DNAJB6, DNAJB8, DNAJC11, DNAL1, DNALI1, DPY19L2, DRC1, DRC10, DRC2, DRC4, DRC5, DSTN, DYNLL1, DYNLL2, DYNLRB2, DYNLT1, EEF1A1, EEF1G, EEF2, EFCAB5, EFCAB6, EFHB, EFHC1, EIF4A1, ELOB, ENO1, ERP44, ETFA, ETFDH, F5, FAAH, FAF2, FAM209A, FH, FNDC8, FOLR3, FSCN3, FSIP2, FTMT, GAPDH, GARIN2, GARIN3, GCAT, GDE1, GHITM, GK, GLIPR1L2, GLUL, GNA11, GNB1, GNB2, GOT1, GOT2, GPD1L, GPD2, GSTM5, GSTO2, H2AC11, H2AZ2, H2BC1, H2BC4, H3-3A, H3C1, HADH, HADHA, HADHB, HBB, HIBCH, HINT2, HK1, HMGB4, HNRNPH1, HNRNPK, HOGA1, HRAS, HSD17B10, HSD17B4, HSDL1, HSP90AA1, HSP90B1, HSPA1L, HSPA2, HSPA4L, HSPA5, HSPA9, HSPD1, HTRA1, HTRA2, HYDIN, HYOU1, IARS2, IDH2, IDH3A, IDH3B, IDH3G, IMMT, IPO4, IPO5, IQUB, IZUMO1, KLHL10, KPNB1, KRT12, KRT13, KRT5, KRT7, KRT72, L2HGDH, LAMP1, LDAH, LDHA, LDHAL6B, LDHB, LETM1, LMAN2, LMF1, LMNTD2, LPCAT4, LRP2BP, LRRC23, LRRC34, LRRIQ4, LTF, LYPD4, LYPLA1, LYPLAL1, LYZ, MAN2C1, MAP1LC3A, MDH1, MDH2, MFGE8, MGST3, MLF1, MORN3, MPC1, MPC2, MT-ATP6, MT-CO1, MT-CO2, MT-ND1, MT-ND5, MTCH2, MTX1, MTX2, MYADM, NCSTN, NDC1, NDUFA1, NDUFA10, NDUFA5, NDUFA8, NDUFA9, NDUFB1, NDUFB10, NDUFB3, NDUFB4, NDUFB5, NDUFB6, NDUFB8, NDUFB9, NDUFC2, NDUFS1, NDUFS2, NDUFS3, NDUFS5, NDUFS8, NFS1, NIPSNAP2, NME5, NME7, NNT, NPC2, NUP155, NUP188, NUP205, NUP210L, NUP93, OAT, OAZ3, OCIAD1, ODAD3, ODAD4, ODF1, ODF2, OGDH, OPA1, OPLAH, OXCT1, PACRG, PCBP3, PCMT1, PDCD6, PDHA1, PDHB, PDIA3, PDILT, PDK3, PFN3, PGAM1, PGP, PHB1, PHB2, PHOSPHO1, PIGR, PITRM1, PIWIL1, PKD2L2, PKDREJ, PKM, PLCZ1, PLPP1, PNPLA6, POC1B, PPIA, PPP1CC, PPP1R7, PPP2CA, PREB, PRKACB, PRKAR1A, PRKAR2A, PRKRA, PRSS37, PSMB5, PSMD3, PSME3, PTPA, QSOX1, RAB10, RAB14, RAB18, RAB1A, RAB1B, RAB2A, RAB2B, RAB8A, RAN, RNASE10, ROPN1, ROPN1L, RPN1, RPN2, RPS4X, RSPH10B, RSPH14, RSPH3, RSPH6A, RSPH9, RUVBL1, SAMD15, SAMM50, SAR1A, SAXO1, SCAMP2, SCCPDH, SDHA, SDHB, SDHD, SEC11A, SEC22B, SEPTIN10, SEPTIN12, SERPINE2, SFPQ, SGPL1, SHCBP1L, SIL1, SLC16A1, SLC16A7, SLC25A1, SLC25A10, SLC25A11, SLC25A12, SLC25A13, SLC25A20, SLC25A22, SLC25A3, SLC25A31, SLC25A32, SLC25A35, SLC25A4, SLC25A40, SLC25A46, SLC25A6, SLC26A8, SLC2A3, SLC44A5, SMG1, SOD1, SOD2, SPA17, SPACA1, SPACDR, SPAG4, SPAG6, SPAM1, SPATA18, SPATA19, SPATA20, SPATA24, SPATA3, SPATA31F1, SPATA4, SPATC1, SPMAP1, SPMIP1, SPMIP8, SQOR, SSBP1, STK39, STOM, STX2, SUCLA2, SUCLG1, SYPL1, TAX1BP1, TBC1D21, TBL2, TCP1, TEKT1, TEKT2, TEKT3, TEKT5, TEKTL1, TEX101, TEX35, TFAM, TM9SF3, TMCO1, TMCO2, TMED10, TMED4, TMED7, TMEM14C, TMEM190, TMEM205, TMEM38B, TMEM89, TMPO, TMX1, TMX4, TOMM40, TRIM42, TSPO, TSSK4, TUBA1A, TUBA1B, TUBA8, TUBB, TUBB4B, TXNDC5, TXNDC8, TXNRD1, UBA1, UBB, UBE2D3, UBE3B, UBXN6, UGP2, UQCR10, UQCRB, UQCRC2, UQCRFS1, UQCRH, UQCRQ, UROD, USP5, USP7, VAMP1, VAPA, VARS1, VCP, VDAC1, VDAC2, VDAC3, VKORC1L1, VRK3, WBP2NL, XPO1, YWHAZ, ZAN, ZMYND12, ZPBP, ZPBP2

Column: Table_2.xlsx-Male_1_sperm_2_Sample_2-Gene_Name
Caption: Individual lists of proteins identified in each of the sperm samples analyzed in bottlenose dolphin (Tursiops truncatus)  Click here for additional data file
Genes (590): A4GALT, ABCB1, ACAA2, ACAD10, ACAD8, ACAD9, ACADL, ACADS, ACADSB, ACADVL, ACE, ACO2, ACOT13, ACOT7, ACR, ACRBP, ACSBG2, ACSF2, ACSS1, ACSS3, ACTG1, ACTL10, ACTL7A, ACTL7B, ACTL9, ACTRT2, ACTRT3, ADAM29, ADAM32, AFG3L2, AGT, AHCY, AIFM1, AK1, AK2, AK7, AK8, AK9, AKAP3, AKAP4, AKR1B1, ALB, ALDH2, ALDH4A1, ALDH6A1, ALDH9A1, ALDOC, ALMS1, ANKEF1, ANXA5, APRT, ARF4, ARHGDIA, ARIH2, ARMC12, ARMC3, ARRDC5, ASRGL1, ATL3, ATP1A1, ATP1B3, ATP5F1A, ATP5F1B, ATP5F1C, ATP5MF, ATP5MG, ATP5MK, ATP5PB, ATP5PD, ATP5PO, ATP6V1A, ATP6V1B2, AUH, BAG5, BAG6, BCKDHA, BCKDHB, BCOR, BCS1L, BPIFA3, BRI3BP, BSG, C10orf62, C1orf56, C6orf58, CA2, CABYR, CALM1, CALR, CAMK4, CAND1, CAND2, CAPZA3, CAPZB, CBY2, CCDC127, CCDC27, CCDC39, CCDC40, CCDC42, CCDC81, CCIN, CCT2, CCT3, CCT4, CCT5, CCT6A, CCT7, CCT8, CD46, CDC14B, CEP57, CFAP161, CFAP20, CFAP206, CFAP43, CFAP44, CFAP45, CFAP52, CFAP53, CFAP58, CFAP61, CFAP90, CFAP91, CFAP95, CHDH, CIMAP1A, CKLF, CLTC, CLU, CNDP2, COX4I1, COX5A, COX5B, COX6A1, COX6B1, COX6C, COX7A2, COX7A2L, COXFA4, CPPED1, CPT1B, CPVL, CRYZ, CS, CSNK2A1, CSNK2A2, CSNK2B, CST11, CTSH, CUL3, CUL5, CYB5B, CYC1, CYCS, CYLC2, DBI, DBT, DCPH1, DDB1, DDOST, DDT, DECR1, DEFB130A, DIS3, DLAT, DLD, DLST, DMBT1, DNAH1, DNAH10, DNAH12, DNAH17, DNAH2, DNAH3, DNAH6, DNAH7, DNAH8, DNAH9, DNAI1, DNAI2, DNAI3, DNAJA2, DNAJA3, DNAJA4, DNAJB13, DNAJB8, DNAJC11, DNAL1, DNALI1, DPY19L2, DRC2, DRC4, DRC5, DSTN, DYNLL1, DYNLL2, DYNLRB2, DYNLT1, DYNLT2, ECI1, EEF1A1, EEF1G, EEF2, EFCAB6, EFHB, EFHC1, ENKUR, ENO1, ETFA, ETFB, ETFDH, F5, FAAH, FAF2, FAHD2A, FAM209B, FAM24B, FH, FNDC8, FOLR3, FSCN3, FSIP2, FTMT, GAPDH, GARIN2, GARIN3, GATD3, GCAT, GDE1, GDI1, GGH, GK, GLIPR1L2, GLOD4, GLUL, GNA14, GOT1, GOT1L1, GOT2, GPD1L, GPD2, GPI, GRPEL1, GSTM3, GSTO2, H1-7, H2AC20, H2AC25, H2AC7, H2BC1, H2BC4, H3-3A, H3C1, HADH, HADHA, HADHB, HDHD5, HIBADH, HIBCH, HINT2, HK1, HMGB4, HMGCL, HOGA1, HSD17B10, HSD17B4, HSDL1, HSDL2, HSP90AA1, HSP90B1, HSPA1A, HSPA1L, HSPA2, HSPA4L, HSPA5, HSPA8, HSPA9, HSPD1, HSPE1, HTRA2, HYDIN, HYOU1, IARS2, IDH2, IDH3A, IDH3B, IMMT, IMPA1, IPO4, IPO5, ISOC2, IVD, IZUMO1, KGD4, KIF9, KPNB1, KRT13, KRT5, KRT6A, LAMP1, LCMT1, LDHA, LDHAL6B, LDHB, LGALS3BP, LMNTD2, LONP1, LRRC23, LRRC34, LRRD1, LTF, LYPD4, LYPLA1, LYPLAL1, LYRM4, LYZ, MAN2C1, MCCC2, MDH1, MDH2, ME2, MECR, MFGE8, MGST3, MLF1, MLYCD, MMAB, MMEL1, MMUT, MNS1, MORN3, MPC1, MPC2, MT-ATP6, MT-CO2, MT-ND5, MTCH2, MYADM, MYG1, NAXE, NDUFA10, NDUFA12, NDUFA5, NDUFA8, NDUFA9, NDUFB10, NDUFB3, NDUFB4, NDUFB5, NDUFB6, NDUFB8, NDUFB9, NDUFC2, NDUFS1, NDUFS2, NDUFS3, NDUFS5, NDUFS8, NDUFV2, NFS1, NIPSNAP1, NIPSNAP2, NIPSNAP3A, NIT1, NIT2, NME1, NME2, NME5, NME7, NME8, NNT, NPC2, NPEPPS, NRDC, NSF, NUP155, NUP188, NUP205, NUP210L, NUP58, OAT, OAZ3, ODAD2, ODAD3, ODAD4, ODF1, ODF2, OGDH, OGDHL, OPA1, OPLAH, OXCT1, PACRG, PARK7, PC, PCCB, PCMT1, PDHA1, PDHB, PDHX, PDIA3, PDILT, PDK3, PEBP1, PFKL, PGAM1, PGD, PGK1, PGP, PHB1, PHB2, PHOSPHO1, PIGR, PITRM1, PKD2L2, PKM, PLIN3, PLPP1, PMFBP1, PNPLA4, PNPLA6, PNPT1, POC1B, PPIA, PPP1CB, PPP1CC, PPP1R7, PPP2CA, PPP2R1A, PRCP, PREB, PRKACB, PRKAR1A, PRKAR2A, PRM1, PRSS37, PRSS54, PSMA2, PSMA3, PSMA5, PSMA6, PSMA8, PSMB1, PSMB3, PSMB4, PSMB5, PSMB6, PSMD7, PSME3, PTPA, PWP2, QPCT, QSOX1, RAB10, RAB14, RAB2A, RAB8A, RAE1, RAN, RANBP17, RNASE10, ROPN1, ROPN1L, RPN1, RSPH1, RSPH14, RSPH3, RSPH6A, RSPH9, RUVBL1, SAMM50, SAR1A, SAXO1, SCCPDH, SDHA, SDHB, SDR39U1, SEPTIN10, SEPTIN12, SEPTIN4, SEPTIN7, SERPINB6, SGPL1, SLC16A1, SLC25A11, SLC25A12, SLC25A13, SLC25A20, SLC25A22, SLC25A3, SLC25A31, SLC25A35, SLC25A4, SLC25A40, SLC25A6, SLC2A3, SOD1, SOD2, SPA17, SPACA1, SPACA3, SPACDR, SPAG16, SPAG4, SPAG6, SPAM1, SPATA18, SPATA19, SPATA20, SPATA24, SPATA3, SPATA31F1, SPATA31H1, SPATC1, SPEF2, SPMAP1, SPMIP1, SPMIP6, SPMIP7, SPMIP8, SQOR, SSBP1, ST13, STK39, SUCLA2, SUCLG1, SYPL1, TBATA, TBC1D21, TCP1, TDRKH, TEKT1, TEKT2, TEKT3, TEKT5, TEKTL1, TEX101, TFAM, TKT, TMCO1, TMEM143, TMEM14C, TMEM205, TMPO, TMX1, TMX4, TPPP2, TRIM42, TSGA10, TSN, TSPO, TSSK4, TSSK6, TTC29, TUBA1A, TUBA1B, TUBA8, TUBB, TUBB4B, TXNDC8, TXNRD1, UBA1, UBB, UBE2D3, UBE2K, UGP2, UQCR10, UQCRB, UQCRC2, UQCRFS1, UQCRH, UQCRQ, UROD, USP5, USP7, VARS1, VCP, VDAC1, VDAC2, VDAC3, VKORC1L1, VRK3, VWA8, XPNPEP1, XPO7, YWHAZ, ZAN, ZPBP, ZPBP2

Column: Table_2.xlsx-Male_2_sperm_Sample_1-Gene_Name
Caption: Individual lists of proteins identified in each of the sperm samples analyzed in bottlenose dolphin (Tursiops truncatus)  Click here for additional data file
Genes (567): AAAS, ABCB1, ACAA2, ACAD9, ACADL, ACADM, ACADS, ACADSB, ACADVL, ACE, ACO2, ACOT13, ACOT7, ACR, ACRBP, ACSBG2, ACSF2, ACSL3, ACSS1, ACSS3, ACTG1, ACTL10, ACTL7A, ACTL7B, ACTL9, ACTRT2, ACTRT3, ADAM10, ADAM32, ADSS1, AFG3L2, AIFM1, AK1, AK7, AK8, AK9, AKAP3, AKAP4, AKR1B1, ALB, ALDH2, ALDH4A1, ALDH6A1, ALDH7A1, ALDH9A1, ALDOC, ALMS1, AMDHD2, ANKAR, ANXA2, ANXA5, APOO, APOOL, ARF4, ARMC12, ARMC3, ARRDC5, ATL3, ATP1A2, ATP5F1A, ATP5F1B, ATP5F1C, ATP5MC1, ATP5MF, ATP5MG, ATP5MK, ATP5PB, ATP5PD, ATP5PO, ATP6V1A, AUH, BAG5, BCKDHA, BCKDHB, BCS1L, BPIFA3, BRI3BP, BSG, BTBD16, C10orf62, C6orf58, CABYR, CALM1, CAMK4, CAND2, CAPZA3, CAPZB, CCDC127, CCDC40, CCDC42, CCDC90B, CCIN, CCT2, CCT3, CCT4, CCT5, CCT6A, CCT7, CCT8, CD46, CD59, CFAP119, CFAP161, CFAP20, CFAP206, CFAP43, CFAP44, CFAP46, CFAP52, CFAP57, CFAP58, CFAP61, CFAP65, CFAP69, CHDH, CIMAP1A, CLTC, COX4I1, COX5A, COX5B, COX6A1, COX6B1, COX6C, COX7A2, COX7A2L, COX7B2, COXFA4, CPPED1, CPT1B, CPT2, CPVL, CS, CSNK2A1, CSNK2A2, CSNK2B, CST11, CUL5, CXCL6, CYB5B, CYC1, CYCS, CYLC2, CYP51A1, DBT, DDB1, DEFB130A, DIABLO, DIS3, DLAT, DLD, DLST, DMBT1, DNAH1, DNAH10, DNAH12, DNAH17, DNAH2, DNAH3, DNAH6, DNAH7, DNAH8, DNAH9, DNAI1, DNAI2, DNAI3, DNAJA2, DNAJA4, DNAJB13, DNAJB8, DNAJC11, DNAL1, DNALI1, DPY19L2, DRC10, DRC2, DRC4, DRC5, DSTN, DYNLL1, DYNLL2, DYNLRB2, DYNLT1, EEF1A1, EEF1G, EEF2, EFCAB5, EFCAB6, EFHB, EFHC1, EIF4A1, ELOB, ENKUR, ENO1, ENO4, ESD, ETFA, ETFB, ETFDH, F5, FAAH, FAF2, FAHD2A, FAM161A, FAM209B, FAM24B, FH, FNDC8, FSCN3, FSIP2, FTMT, GAPDH, GARIN2, GARIN3, GARIN4, GATD3, GCAT, GCN1, GDE1, GK, GLIPR1L2, GLUL, GNA14, GNB1, GOT1, GOT2, GP2, GPD1L, GPD2, GRPEL1, GSTK1, GSTM3, GSTO2, H1-7, H2AC11, H2AC6, H2AX, H2AZ2, H2BC1, H2BC4, H3-3A, H3C1, HADH, HADHA, HADHB, HBB, HIBADH, HIBCH, HINT2, HK1, HMGB4, HMGCL, HOGA1, HSD17B10, HSDL1, HSDL2, HSP90AA1, HSP90B1, HSPA1L, HSPA2, HSPA4L, HSPA5, HSPA9, HSPBP1, HSPD1, HSPE1, HTRA1, HTRA2, HYDIN, HYOU1, IARS2, IDH2, IDH3A, IDH3B, IDH3G, IGBP1, IMMT, IPO4, IPO5, IQUB, ISOC2, IVD, IZUMO1, KPNB1, KRT13, KRT5, KRT6A, L2HGDH, LACTB2, LAMP1, LDHA, LDHAL6B, LDHB, LRP2BP, LRRC23, LRRC34, LRRD1, LRRIQ4, LTF, LYPD4, LYPLAL1, LYZ, MAN2C1, MCCC2, MCEE, MDH1, MDH2, ME2, MECR, MFGE8, MGST3, MIF4GD, MLF1, MMUT, MORN3, MPC1, MPC2, MT-ATP6, MT-CO1, MT-CO2, MT-CO3, MT-ND1, MT-ND5, MTCH2, MTX1, MTX2, MYADM, NCSTN, NDC1, NDUFA10, NDUFA12, NDUFA2, NDUFA5, NDUFA6, NDUFA8, NDUFA9, NDUFB10, NDUFB3, NDUFB4, NDUFB5, NDUFB6, NDUFB9, NDUFC2, NDUFS1, NDUFS2, NDUFS3, NDUFS4, NDUFS5, NDUFS6, NDUFS8, NDUFV2, NFS1, NIPSNAP2, NIPSNAP3A, NLRC3, NME5, NME7, NME8, NNT, NPC2, NUP155, NUP188, NUP205, NUP210L, NUP93, OAT, OAZ3, ODAD2, ODAD3, ODAD4, ODF1, ODF2, OGDH, OGDHL, OPA1, OPA3, OPLAH, OXCT1, PACRG, PC, PCCB, PDCD6, PDHA1, PDHB, PDIA3, PDK3, PFKL, PFN3, PGAM1, PGP, PHB1, PHB2, PHOSPHO1, PIGR, PITRM1, PKD2L2, PKDREJ, PKM, PLCD4, PLCZ1, PLPP1, PMPCB, PNPLA4, PNPLA6, PNPT1, POC1B, PPIA, PPIL6, PPP1CC, PPP2R1A, PRCP, PREB, PRKACB, PRKAR1A, PRKAR2A, PRKRA, PRSS37, PRSS54, PSMA2, PSMA4, PSMA6, PSMB5, PSMB6, PSME3, PTGES2, PTPA, PUDP, QSOX1, RAB10, RAB2A, RAB2B, RAB8A, RAC1, RAN, RAP1B, RMDN1, RNASE10, RNASE4, ROPN1, ROPN1L, RPN1, RSPH1, RSPH14, RSPH3, RSPH6A, RSPH9, SAMM50, SAXO1, SCCPDH, SDHA, SDHB, SDHC, SDR39U1, SEPTIN10, SEPTIN12, SEPTIN4, SEPTIN7, SERHL2, SERPINB6, SGPL1, SLC16A1, SLC16A7, SLC25A10, SLC25A11, SLC25A12, SLC25A13, SLC25A20, SLC25A22, SLC25A3, SLC25A31, SLC25A32, SLC25A35, SLC25A4, SLC25A40, SLC25A6, SLC2A3, SLC44A5, SLFNL1, SMG1, SOD1, SOD2, SPA17, SPACA1, SPACA3, SPACDR, SPAG4, SPAG6, SPAM1, SPATA18, SPATA19, SPATA20, SPATA24, SPATA3, SPATA31F1, SPATA31H1, SPATA4, SPATC1, SPMAP1, SPMAP2L, SPMIP1, SPMIP10, SPMIP6, SPMIP8, SQOR, SSBP1, STYXL1, SUCLA2, SUCLG1, SUPV3L1, SYPL1, TBC1D21, TCP1, TEKT1, TEKT2, TEKT3, TEKT5, TEKTL1, TFAM, TKT, TMCO1, TMCO2, TMEM14C, TMEM190, TMEM205, TMEM38B, TMEM89, TMPO, TMX1, TMX4, TRIM42, TSPAN8, TSPO, TSSK4, TSSK6, TTC29, TUBA1A, TUBA4A, TUBA8, TUBB, TUBB4B, TXNDC8, TXNRD1, TXNRD2, UBB, UBE2D3, UBXN6, UQCR10, UQCRB, UQCRC2, UQCRFS1, UQCRQ, USP7, VCP, VDAC1, VDAC2, VDAC3, VKORC1, VKORC1L1, VRK3, WBP2NL, XPNPEP1, XPNPEP3, XPO7, YWHAZ, ZAN, ZMYND12, ZPBP, ZPBP2

Column: Table_2.xlsx-Male_2_sperm_Sample_2-Gene_Name
Caption: Individual lists of proteins identified in each of the sperm samples analyzed in bottlenose dolphin (Tursiops truncatus)  Click here for additional data file
Genes (583): ABCB1, ACAA2, ACAD10, ACAD9, ACADL, ACADM, ACADS, ACADSB, ACADVL, ACE, ACO2, ACOT13, ACR, ACRBP, ACSBG2, ACSF2, ACSS1, ACSS3, ACTL10, ACTL7A, ACTL7B, ACTL9, ACTRT2, ACTRT3, ACY1, ADAM10, ADAM2, ADAM29, ADAM32, ADSS1, AFG3L2, AHCY, AIFM1, AK1, AK8, AKAP3, AKAP4, AKR1B1, ALB, ALDH2, ALDH4A1, ALDH6A1, ALDH9A1, ALDOC, ALMS1, AMDHD2, ANXA5, APOO, APOOL, APRT, ARF4, ARHGDIA, ARL1, ARMC12, ARRDC5, ASRGL1, ATL3, ATP1A1, ATP5F1A, ATP5F1B, ATP5F1C, ATP5MC1, ATP5MF, ATP5MG, ATP5MK, ATP5PB, ATP5PD, ATP5PO, ATP6V1A, ATP6V1B2, AUH, BAG5, BCKDHA, BCKDHB, BCS1L, BPIFA3, BRI3, BRI3BP, BSG, C10orf62, C1orf56, C6orf58, CA2, CABYR, CALM1, CALR, CAMK4, CAPZA3, CAPZB, CCDC188, CCDC40, CCDC90B, CCIN, CCT2, CCT3, CCT4, CCT5, CCT6A, CCT7, CCT8, CD46, CFAP126, CFAP161, CFAP20, CFAP43, CFAP52, CFAP53, CFAP58, CFAP61, CFAP70, CFAP77, CHDH, CIMAP1A, CISD1, CLTC, CNDP2, COPS4, COX4I1, COX5A, COX5B, COX6A1, COX6B1, COX6C, COX7A2, COX7A2L, COX7B2, COXFA4, CPPED1, CPT1B, CPVL, CS, CSE1L, CSNK2A1, CSNK2B, CST11, CST3, CTSH, CUL3, CUL5, CYB5B, CYC1, CYCS, CYLC2, DBI, DBT, DDB1, DDOST, DDT, DEFB130A, DIABLO, DLAT, DLD, DLST, DMBT1, DNAH1, DNAH10, DNAH12, DNAH17, DNAH2, DNAH3, DNAH6, DNAH7, DNAH8, DNAI1, DNAI2, DNAJA2, DNAJA4, DNAJB11, DNAJB13, DNAJB8, DNAJC11, DNAL1, DNALI1, DPY19L2, DRC5, DSTN, DYNLL1, DYNLL2, DYNLRB2, DYNLT1, EEF1A1, EEF1G, EEF2, EFCAB5, EFCAB6, EFHB, EFHC1, EIF4A1, ENKUR, ENO1, ENO4, ESD, ETFA, ETFB, ETFDH, F5, FAAH, FAHD2A, FAM209B, FAM24B, FBXO36, FH, FNDC8, FOLR3, FSCN3, FSIP2, FST, FTMT, GAPDH, GARIN2, GARIN3, GATD3, GCAT, GCN1, GDE1, GDI1, GGH, GK, GLB1L, GLIPR1L2, GLOD4, GLUD1, GLUL, GNA11, GNB1, GOT1, GOT2, GPD1L, GPD2, GPI, GRPEL1, GSTK1, GSTM3, GSTO1, GSTO2, H1-7, H2AC11, H2AC20, H2AX, H2BC1, H2BC4, H3-3A, H3C1, HADH, HADHA, HADHB, HBB, HDHD5, HIBADH, HIBCH, HK1, HMGB4, HMGCL, HMOX2, HOGA1, HSD17B10, HSDL1, HSDL2, HSP90AA1, HSP90B1, HSPA1A, HSPA1L, HSPA2, HSPA4L, HSPA5, HSPA8, HSPA9, HSPD1, HSPE1, HTRA2, HYDIN, HYOU1, IARS2, IDH2, IDH3A, IDH3B, IGBP1, IMMT, IPO4, IPO5, IQGAP2, IQUB, ISOC2, ISYNA1, IVD, IZUMO1, KPNB1, KRT18, KRT6A, LAMP1, LAP3, LDHA, LDHAL6B, LDHB, LMAN2, LPCAT4, LRP2BP, LRRC23, LRRC34, LRRD1, LRRIQ4, LTF, LYPD4, LYPLA1, LYPLAL1, LYZ, MAN2C1, MANF, MAP1LC3B, MCCC2, MDH1, MDH1B, MDH2, ME2, MFGE8, MGST3, MLF1, MMUT, MNS1, MPC1, MPC2, MT-ATP6, MT-CO1, MT-CO2, MT-ND5, MTCH2, MTX2, MYADM, NDC1, NDUFA10, NDUFA12, NDUFA5, NDUFA8, NDUFA9, NDUFB10, NDUFB11, NDUFB3, NDUFB4, NDUFB5, NDUFB6, NDUFB9, NDUFS1, NDUFS2, NDUFS3, NDUFS5, NDUFS6, NDUFS8, NDUFV2, NFS1, NIPSNAP3A, NIT1, NME5, NME7, NME8, NPC2, NPEPPS, NRDC, NT5E, NUP155, NUP188, NUP205, NUP210L, OAT, OAZ3, ODAD2, ODAD3, ODF1, ODF2, OGDH, OGDHL, OPLAH, OSTC, OXCT1, OXNAD1, PACRG, PARK7, PCCB, PCMT1, PDCD6, PDHA1, PDHB, PDHX, PDIA3, PDIA6, PDXK, PEBP1, PFKM, PFN3, PGAM1, PGD, PGK1, PGP, PHB1, PHB2, PHOSPHO1, PIGR, PITRM1, PKD2L2, PKDREJ, PKM, PLCZ1, PLPP1, PMFBP1, PPIA, PPIL6, PPP1CB, PPP1CC, PPP2CA, PRCP, PRDX4, PREB, PRKACB, PRKAR1A, PRKAR2A, PRKRA, PRR30, PRSS37, PRSS54, PSMA2, PSMA3, PSMA4, PSMA5, PSMB2, PSMB3, PSMB4, PSMB5, PSMB6, PSME3, PTGES2, PTPA, PWP2, QPCT, QSOX1, RAB10, RAB14, RAB18, RAB2A, RAB2B, RAB8A, RAE1, RAN, RAP1B, RNASE10, RNASE4, RNASET2, ROPN1, ROPN1L, RPN1, RPN2, RSPH1, RSPH14, RSPH3, RSPH6A, RSPH9, RUVBL1, SAMM50, SAR1A, SAXO1, SCCPDH, SDHA, SDHB, SDHC, SEC61A2, SEPTIN10, SEPTIN12, SEPTIN7, SERPINB6, SERPING1, SGPL1, SHCBP1L, SLC16A1, SLC16A7, SLC25A11, SLC25A12, SLC25A13, SLC25A20, SLC25A22, SLC25A3, SLC25A31, SLC25A32, SLC25A35, SLC25A4, SLC25A40, SLC25A6, SLC2A3, SLC3A2, SLC44A5, SOD1, SOD2, SPA17, SPACA1, SPACA3, SPACDR, SPAG4, SPAG6, SPAG8, SPAM1, SPATA18, SPATA19, SPATA20, SPATA24, SPATA31F1, SPATA32, SPATC1, SPMAP1, SPMIP1, SPMIP10, SPMIP6, SPMIP7, SPMIP8, SQOR, SRI, SSBP1, STOM, SUCLA2, SUCLG1, SYPL1, TALDO1, TBC1D21, TCN2, TCP1, TCP11, TEKT1, TEKT2, TEKT3, TEKT5, TEKTL1, TEX101, TEX35, TFAM, TKT, TMCO1, TMCO2, TMED10, TMED9, TMEM143, TMEM14C, TMEM190, TMEM205, TMPO, TMX1, TMX4, TPPP2, TRIM37, TRIM42, TSGA10, TSPO, TSSK4, TSSK6, TUBA1A, TUBA1B, TUBA8, TUBB, TUBB4B, TXNDC8, TXNRD1, UAP1, UBA1, UBB, UBE2D3, UQCR10, UQCRB, UQCRC2, UQCRFS1, UQCRQ, UROD, USP7, VAMP1, VAPA, VCP, VDAC1, VDAC2, VDAC3, VRK3, WBP2NL, XPNPEP1, XPNPEP3, XPO7, YWHAE, YWHAZ, ZAN, ZPBP, ZPBP2

Column: Table_4.xls-Common_proteins_Sperm_and_SP-Protein
Caption: List of common proteins to spermatozoa and seminal plasma in bottlenose dolphin (Tursiops truncatus)  Click here for additional data file
Genes (111): ACE, ACR, ACSBG2, ADAM10, ADAM32, AK1, AKAP3, AKR1B1, ALB, ALDOC, ARF4, ARSA, ATL3, BRI3BP, BSG, C6orf58, CALM1, CCT2, CCT3, CCT4, CCT5, CCT6A, CCT7, CCT8, CLTC, CPPED1, CST11, DEFB130A, DMBT1, DNAJA2, DSTN, EEF1A1, EEF1G, EEF2, ENO1, FAAH, FTH1, GAPDH, GLUL, GNB1, GOT1, GPD1L, GSTM3, HK1, HSP90AA1, HSP90B1, HSPA2, HSPA4L, HSPA5, HYOU1, IPO4, IPO5, KPNB1, KRT1, KRT10, KRT2, KRT9, LAMP1, LDHA, LDHB, LTF, LYPD4, LYZ, MDH1, MFGE8, MYADM, NPC2, PDIA3, PGAM1, PGP, PIGR, PKM, PLPP1, PPIA, PRDX5, PRKACB, PRKAR1A, PRSS37, PTPA, QSOX1, RAB10, RAB2A, RAN, RNASE10, ROPN1, ROPN1L, RPN1, SAR1A, SCCPDH, SGPL1, SLC16A1, SLC16A7, SLC2A3, SOD1, SPAG4, SYPL1, TCP1, TKT, TMEM205, TMX1, TMX4, TUBB, TUBB4B, UBA1, UBB, UBE2D3, USP7, VCP, VDAC2, VDAC3, YWHAZ

Column: Table_4.xls-Common_proteins_Sperm_and_SP-Preferred_Name_x
Caption: List of common proteins to spermatozoa and seminal plasma in bottlenose dolphin (Tursiops truncatus)  Click here for additional data file
Genes (68): ACE, ACR, ACSBG2, ADAM10, ADAM32, AK1, AKAP3, AKR1B1, ALB, ALDOC, ARSA, ATL3, BRI3BP, BSG, CALM1, CCT2, CCT3, CCT5, CCT6A, CCT7, CCT8, CLTC, CST11, DMBT1, EEF1G, GAPDH, GOT1, GPD1L, GSTM3, HK1, HSP90B1, HSPA2, HSPA4L, HSPA5, HYOU1, IPO4, IPO5, KPNB1, LTF, LYPD4, LYZ, MYADM, PDIA3, PGAM1, PGP, PIGR, PKM, PRDX5, PRKAR1A, PRSS37, QSOX1, RAB10, RANBP1, RNASE10, ROPN1L, SAR1A, SCCPDH, SGPL1, SLC16A1, SLC16A7, SPAG4, TCP1, TMEM205, UBA1, USP7, VCP, VDAC2, VDAC3

Column: Table_4.xls-Common_proteins_Sperm_and_SP-Preferred_Name_y
Caption: List of common proteins to spermatozoa and seminal plasma in bottlenose dolphin (Tursiops truncatus)  Click here for additional data file
Genes (111): ACE, ACR, ACSBG2, ADAM10, ADAM32, AK1, AKAP3, AKR1B1, ALB, ALDOC, ARF4, ARSA, ATL3, BRI3BP, BSG, C6orf58, CALM1, CCT2, CCT3, CCT4, CCT5, CCT6A, CCT7, CCT8, CLTC, CPPED1, CST11, DEFB130A, DMBT1, DNAJA2, DSTN, EEF1A1, EEF1G, EEF2, ENO1, FAAH, FTH1, GAPDH, GLUL, GNB1, GOT1, GPD1L, GSTM3, HK1, HSP90AA1, HSP90B1, HSPA2, HSPA4L, HSPA5, HYOU1, IPO4, IPO5, KPNB1, KRT1, KRT10, KRT2, KRT9, LAMP1, LDHA, LDHB, LTF, LYPD4, LYZ, MDH1, MFGE8, MYADM, NPC2, PDIA3, PGAM1, PGP, PIGR, PKM, PLPP1, PPIA, PRDX5, PRKACB, PRKAR1A, PRSS37, PTPRA, QSOX1, RAB10, RAB2A, RAN, RNASE10, ROPN1, ROPN1L, RPN1, SAR1A, SCCPDH, SGPL1, SLC16A1, SLC16A7, SLC2A3, SOD1, SPAG4, SYPL1, TCP1, TKT, TMEM205, TMX1, TMX4, TUBB, TUBB4B, UBA1, UBB, UBE2D3, USP7, VCP, VDAC2, VDAC3, YWHAZ

Column: Table_9.xls-SP_STRING_annotations-Protein
Caption: Proteins identified in the seminal plasma (common to all of the analyzed samples) of bottlenose dolphin (Tursiops truncatus)  Click here for additional data file
Genes (301): A2M, ACE, ACP5, ACR, ACSBG2, ACTG1, ACTN4, ADAM10, ADAM2, ADAM28, ADAM32, AGT, AHCY, AK1, AKAP3, AKR1B1, ALB, ALDOC, AMH, ANPEP, ANXA11, ANXA2, APOA1, APOD, ARF4, ARL1, ARSA, ASAH1, ATL3, ATP1A1, ATP2A2, ATP6V1B2, BCAP29, BRI3BP, BSG, BTD, C2, C3, C4BPA, C6orf58, CA2, CALM1, CALR, CAND1, CANX, CAP1, CAPN5, CCDC126, CCPG1, CCT2, CCT3, CCT4, CCT5, CCT6A, CCT7, CCT8, CD14, CD44, CD9, CDC34, CDC42, CFAP36, CFB, CFD, CHID1, CLGN, CLTC, CLU, CMPK1, CNDP2, COG3, COPA, COPG1, COPG2, CP, CPPED1, CREG1, CST11, CST3, CTSB, CTSD, CTSH, CTSL, CTSS, CUL3, CYB5R3, DBI, DCPH1, DDOST, DEFB128, DEFB130A, DIABLO, DMBT1, DNAJA2, DNAJB11, DNASE1L1, DSTN, EEF1A1, EEF1G, EEF2, EHD1, ENO1, ENTPD5, ERO1B, ERP29, ERP44, ESD, FAAH, FAM3C, FCGBP, FETUB, FOLR3, FTH1, FUCA1, GAA, GANAB, GAPDH, GDI2, GGH, GGT1, GLB1, GLG1, GLOD4, GLT8D1, GLUL, GNB1, GNS, GOT1, GPD1L, GPI, GSN, GSTM3, HEXA, HEXB, HK1, HMOX2, HPX, HSD17B12, HSP90AA1, HSP90B1, HSPA2, HSPA4L, HSPA5, HSPA8, HYOU1, IGFBP7, IGLL5, IMPA1, IPO4, IPO5, IPO7, JCHAIN, KLK6, KNG1, KPNB1, KRT1, KRT10, KRT2, KRT9, LAMP1, LCN2, LCN6, LDHA, LDHB, LGALS3BP, LHPP, LPCAT4, LRG1, LTBP2, LTF, LYPD4, LYZ, MAN2B1, MANBA, MANF, MAP1LC3B, MDH1, MELTF, MFGE8, MME, MPI, MYADM, NAP1L4, NAPA, NBR1, NME2, NPC2, NPEPPS, NT5DC1, NT5E, P4HB, PAM, PARK7, PCMT1, PDCD6IP, PDIA3, PDIA4, PDIA6, PDILT, PDXDC1, PEBP1, PGAM1, PGD, PGK1, PGP, PIGR, PKM, PLPP1, PLS3, PPIA, PPIB, PPP1R7, PRDX4, PRDX5, PRKACA, PRKACB, PRKAR1A, PRKCSH, PROM2, PRSS36, PRSS37, PRSS55, PSAP, PTGDS, PTPA, QPCT, QSOX1, RAB10, RAB14, RAB18, RAB1A, RAB1B, RAB2A, RAN, RARRES1, RBP4, RETREG1, RNASE10, RNASE4, RNASET2, RNF133, ROPN1, ROPN1L, RPN1, RPN2, SAR1A, SCCPDH, SDCBP, SERPINA1, SERPINB6, SERPING1, SGPL1, SH3GLB1, SHCBP1L, SIAE, SIL1, SLC16A1, SLC16A7, SLC2A3, SMPD2, SOD1, SOD3, SORT1, SPACA3, SPAG4, SPPL2C, SQSTM1, STOM, SYPL1, TAX1BP1, TCN2, TCP1, TEX101, TF, TKT, TM9SF3, TM9SF4, TMED10, TMEM205, TMX1, TMX4, TPI1, TUBB, TUBB4B, TXNDC12, TXNDC5, UBA1, UBB, UBE2D3, UGGT1, USP5, USP7, VAPA, VCP, VDAC2, VDAC3, VTI1B, WDR54, YWHAE, YWHAQ, YWHAZ

Column: Table_9.xls-SP_STRING_annotations-Preferred_Name
Caption: Proteins identified in the seminal plasma (common to all of the analyzed samples) of bottlenose dolphin (Tursiops truncatus)  Click here for additional data file
Genes (303): A2M, ACE, ACP5, ACR, ACSBG2, ACTG1, ACTN4, ADAM10, ADAM2, ADAM28, ADAM32, AGT, AHCY, AK1, AKAP3, AKR1B1, ALB, ALDOC, AMH, ANG, ANPEP, ANXA11, ANXA2, APOA1, APOD, ARF4, ARL1, ARSA, ASAH1, ATL3, ATP1A1, ATP2A2, ATP6V1B2, BCAP29, BRI3BP, BSG, BTD, C2, C3, C4BPA, C6orf58, CA2, CALM1, CALR, CAND1, CANX, CAP1, CAPN5, CCDC126, CCPG1, CCT2, CCT3, CCT4, CCT5, CCT6A, CCT7, CCT8, CD14, CD44, CD9, CDC34, CDC42, CFAP36, CFB, CFD, CHID1, CKMT1B, CLGN, CLTC, CLU, CMPK1, CNDP2, COG3, COPA, COPG1, COPG2, CP, CPPED1, CREG1, CST11, CST3, CTSB, CTSD, CTSH, CTSL, CTSS, CUL3, CYB5R3, DBI, DCPH1, DDOST, DEFB128, DEFB130A, DIABLO, DMBT1, DNAJA2, DNAJB11, DNASE1L1, DSTN, EEF1A1, EEF1G, EEF2, EHD1, ENO1, ENTPD5, ERO1B, ERP29, ERP44, ERVW-1, ESD, FAAH, FAM3C, FCGBP, FETUB, FOLR3, FTH1, FUCA1, GAA, GANAB, GAPDH, GDI2, GGH, GGT1, GLB1, GLG1, GLOD4, GLT8D1, GLUL, GNB1, GNS, GOT1, GPD1L, GPI, GSN, GSTM3, HEXA, HEXB, HK1, HMOX2, HPX, HSD17B12, HSP90AA1, HSP90B1, HSPA2, HSPA4L, HSPA5, HSPA8, HYOU1, IGFBP7, IGLL5, IMPA1, IPO4, IPO5, IPO7, JCHAIN, KLK6, KNG1, KPNB1, KRT1, KRT10, KRT2, KRT9, LAMP1, LCN2, LCN6, LDHA, LDHB, LGALS3BP, LHPP, LPCAT4, LRG1, LTBP2, LTF, LYPD4, LYZ, MAN2B1, MANBA, MANF, MAP1LC3B, MDH1, MELTF, MFGE8, MME, MPI, MYADM, NAP1L4, NAPA, NBR1, NME2, NPC2, NPEPPS, NT5DC1, NT5E, P4HB, PAM, PARK7, PCMT1, PDCD6IP, PDIA3, PDIA4, PDIA6, PDILT, PDXDC1, PEBP1, PGAM1, PGD, PGK1, PGP, PIGR, PKM, PLPP1, PLS3, PPIA, PPIB, PPP1R7, PRDX4, PRDX5, PRKACA, PRKACB, PRKAR1A, PRKCSH, PROM2, PRSS36, PRSS37, PRSS55, PSAP, PTGDS, PTPRA, QPCT, QSOX1, RAB10, RAB14, RAB18, RAB1A, RAB1B, RAB2A, RAN, RARRES1, RBP4, RETREG1, RNASE10, RNASET2, RNF133, ROPN1, ROPN1L, RPN1, RPN2, SAR1A, SCCPDH, SDCBP, SERPINA1, SERPINB6, SERPING1, SGPL1, SH3GLB1, SHCBP1L, SIAE, SIL1, SLC16A1, SLC16A7, SLC2A3, SMPD2, SOD1, SOD3, SORT1, SPACA3, SPAG4, SPPL2C, SQSTM1, STOM, SYPL1, TAX1BP1, TCN2, TCP1, TEX101, TF, TKT, TM9SF3, TM9SF4, TMED10, TMEM205, TMX1, TMX4, TPI1, TUBB, TUBB4B, TXNDC12, TXNDC5, UBA1, UBB, UBE2D3, UGGT1, USP5, USP7, VAPA, VCP, VDAC2, VDAC3, VTI1B, WDR54, YWHAE, YWHAQ, YWHAZ
